Paper: PMC10229821
Gene lists read by software from the paper's tables and supplementary files (Rummagene). Names were converted to human gene symbols, whatever the organism studied; row order is not kept.

Column: Table1.docx-3-Target; fphar-14-1153503.nxml--Target_name
Caption: Click here for additional data file
Genes (9): ALOX5, PIM1, BAX, PLA2G4A, AR, HIF1A, CA12, ADORA3, MMP2
